Paper: PMC11749811
Gene lists read by software from the paper's tables and supplementary files (Rummagene). Names were converted to human gene symbols, whatever the organism studied; row order is not kept.

Column: jitc-13-1-s001.pdf-0-Unnamed_0; jitc-13-1-s001.pdf-0-Unnamed_1
Genes (6): IL17A, IL9, IL17F, IL5, IL13, IL6

Column: jitc-13-1-s002.xlsx-Supplementary_Table_1-Gene_Name
Genes (119): CXCL1, TARP, JAM3, FEZ1, CD2, KIT, CD8A, ITGAM, CCL5, VCAM1, CDH5, COL3A1, FOS, LY9, PASD1, CD274, MS4A1, ABCB1, ANXA1, IL11RA, CCL27, PDGFRB, CREBBP, SIGIRR, NFATC1, MST1R, BIRC5, GZMH, KLRB1, CHIT1, CCRL2, IL1A, PVR, NFATC2, CD37, IL1B, LCK, LILRA1, FLT3LG, SEMG1, TNFRSF12A, IFI35, PLA2G6, BST2, GZMK, LY86, CCL3, CD84, CD8B, MEF2C, IRAK4, CXCL6, TPSAB1, C1QBP, KLRG1, CD96, ATF2, ULBP2, CCL14, RIGI, EGR1, CYFIP2, TNFRSF9, VEGFC, HRAS, IL33R, KLRD1, TNFSF12, BTK, CXCL12, CEACAM1, CD40LG, FCER1A, CDK1, OAS3, DUSP4, IL1R1, CXCL11, ITGB4, LRP1, JAML, CTSH, MEFV, TICAM2, CXCL14, C4B, KLRK1, NEFL, TNFAIP3, ADORA2A, CTSW, CXCL8, ITGA6, PTGS2, CXCL10, GZMM, CCL3L1, THY1, PLAU, PECAM1, CD5, MX1, SAA1, LY96, CD47, IL1RN, AKT3, SH2D1A, IDO1, SLAMF6, CXCL3, MS4A2, XCR1, ISG15, RORA, CD3E, IL16, ZAP70, TNFRSF17
